Gene lists read by software from the paper's tables and supplementary files (Rummagene). Names were converted to human gene symbols, whatever the organism studied; row order is not kept.

Genes (6): CCR2, CD34, CSF1R, LDLR, PCSK9, PECAM1
Column: cd-24-0199_table_s4_suppst4.pdf-1-IFNγ

Paper: PMC12223513
